Gene lists read by software from the paper's tables and supplementary files (Rummagene). Names were converted to human gene symbols, whatever the organism studied; row order is not kept.

Genes (5): CD9 DHCR24 MMP9 PCNA VIM
Column: 41598_2025_33877_MOESM1_ESM.pdf-0-The_specific_antibodies_were_used_in_IHC_experiment

Paper: PMC12852731
